Paper: PMC11119962
Source: Rummagene, which extracts columns of genes from supplementary tables. Genes are given as human symbols even where the study used another organism, and not in the table's order.

Column: cancers-16-01920.nxml-Table_2-Mutated_Gene
Genes (29): BTNL3, SMARCB1, TP53, VHL, CCNB1, KIT, KDM6A, RHEB, BAP1, NF2, SLITRK6, TERT, MTOR, SETD2, KDM5C, STAG2, NFE2L2, ELOC, CCND1, FH, NPNT, PIK3CA, ARID1A, PTEN, PBRM1, FAT1, MSR1, MET, TXNIP
